Source: Rummagene, which extracts columns of genes from supplementary tables. Genes are given as human symbols even where the study used another organism, and not in the table's order.

Genes (147): ACE ADCY3 AIMP1 AKAP13 ANKS3 ARHGEF26 ARL15 ATXN2 BAHCC1 BCAS3 CCHCR1 CDSN CELA2A CFDP1 CLCN6 CLN8 CMTM3 COBLL1 CSNK2B CWF19L2 CYP11B1 CYTH1 DDI2 DDX5 DNAJC11 DNAJC12 DNAJC16 DNAJC5 EAF2 EFCAB13 ERI1 EVX1 FDFT1 FGD5 FGF21 FGFR1 FUT2 GAPVD1 GATA4 GLYR1 GOPC GOSR2 GPN1 H2AC4 HDAC7 HEXIM1 HLA-B HLA-DQB1 HOXB3 HSPB7 HYI ID1 IGF2BP1 IRF1 JAG1 JMJD1C KANSL1 KIAA0753 KYAT3 LACTB LINC02210-CRHR1 LRRC37A2 MADD MAP4 MAP6D1 MAPK4 MAPKAP1 MAPT MEF2A MICB MRAS MSRA MTHFR NAA16 NADK NCR3LG1 NDUFA2 NMT1 NOTCH4 NPPA NRIP1 NSF NUCB2 OSER1 PCDH18 PDCD11 PDE3B PECAM1 PHIP PKN2 PLEKHA1 PLEKHM1 PLEKHM2 PLXNB2 POC1B PPCDC PPL PPP1R3B PPP4R3B PRRC2A PRXL2A PTK2 RAD51C RPH3A S1PR2 SCRN2 SEC24C SEPTIN9 SKA2 SLC4A10 SLC4A7 SMARCC1 SMG6 SPI1 SRR SZT2 TAF12 TAF5 TBCK TBX2 TCF21 THADA THAP3 TNRC6A TNS1 TRIM51G TRIM65 TRPM7 TSHZ1 TSNARE1 UBN1 UFL1 ULK3 USP36 USP50 USP53 WBP1L WNT9A XKR6 YOD1 YPEL4 ZBTB6 ZFAT ZFHX4 ZNF589 ZNF641 ZNF652
Column: CDT3-10-118-s002.xlsx-Table_S1-Unnamed_12

Genes (179): ACE ACTR1A ADCY3 ADO AK5 AKAP13 AMOTL2 ANKRD36C ANKS3 ARHGEF17 ARHGEF26 ARL15 ATP2A2 ATXN2 ATXN7 AZIN1 BAHCC1 BCAS3 BDNF BNIP3 BTN3A1 BTN3A2 C1GALT1 CACFD1 CADM2 CATSPER2 CCNT2 CDK2AP1 CDSN CEP120 CEP170 CFDP1 CLCN6 CLN8 CMTM3 COBLL1 CRHR1 CSNK2B CYP11B1 CYP2C19 CYTH1 DCDC1 DDI2 DNAH2 DNAJC5 EPC1 ERI1 EVX1 FAM91A1 FGD5 FGF21 FGFR1 FRK FURIN FUT2 GATA4 GIGYF1 GLYR1 GOSR2 GPN2 H2BC15 HAAO HAX1 HDAC7 HEXIM1 HLA-A HLA-DOB HLA-DQB2 HOXB4 HSPB7 HYI ID1 IPO9 IRF1 JAG1 JCAD JMJD1C JMJD7 KANK3 KANSL1 KCNK5 LINC02210-CRHR1 MADD MAP4 MAPK4 MAPKAP1 MAPKAPK5 MAPT MDM4 MECOM METTL15 MICB MLXIP MLXIPL MPI MRAS MSH5 MSRA MTHFR MTHFSD MTMR9 MUC22 MYEOV NAA16 NADK NCAPH NCR3LG1 NMT1 NOTCH4 NT5C2 NUSAP1 ORC4 PCDH18 PDE1A PDE3B PECAM1 PHIP PKN2 PLA2G1B PLA2G4B PLEKHM1 PLK2 POC1B POLI PPCDC PPL PPP1R3B PPP4R3B PRELID1 PREX1 PRRC2A PTK2 RAD51C RHOT2 RPH3A RTEL1 SBNO1 SDCCAG8 SEC24C SH3TC2 SKA2 SLC17A4 SLC22A4 SLC39A13 SLC4A7 SLMAP SLX4IP SMARCC1 SPI1 SRL STAG3 SZT2 TBL3 TBX2 TLN1 TNS1 TRAFD1 TRIM51G TRIM65 TSBP1 TSHZ1 TSNARE1 UBAP2L UBN1 UFL1 ULK3 USP34 VARS2 WNT9A XKR6 XPO1 YOD1 YPEL4 ZC3H4 ZFAT ZNF443 ZNF589 ZNF652 ZSCAN31
Column: CDT3-10-118-s002.xlsx-Table_S2-Unnamed_12

Genes (20): CCHCR1 COG8 FBN2 GPN1 KIAA0753 LACTB MEF2A MLF1 ORC4 PHETA1 PPP6C RSF1 SENP7 SHKBP1 SNTB2 SPATA2L THAP3 UCKL1 YES1 YOD1
Column: CDT3-10-118-s002.xlsx-Table_S3-Unnamed_12

Genes (8): ARL3 HLA-DRA KANSL1 MECOM PRELID3B SIK1 SNF8 SUFU
Column: CDT3-10-118-s002.xlsx-Table_S4-Unnamed_12

Genes (8): AP3M1 HAUS8 HM13 KANSL1 KNL1 LACTB MPHOSPH9 ZSCAN9
Column: CDT3-10-118-s002.xlsx-Table_S5-Unnamed_12

Genes (17): ACTR1A ARL3 ATXN2 DOT1L GNAS HOXA3 HOXB3 HOXB9 MAPK4 PDCD11 RPH3A SBF2 SH3TC2 TAF5 TBX2 WBP1L YES1
Column: CDT3-10-118-s002.xlsx-Table_S6-Unnamed_10

Genes (99): ACTR1A ADCY3 ADO AKAP13 ARHGEF26 ARID5A BAHCC1 BTN3A2 C1GALT1 CCHCR1 CDK2AP1 CEP170 CLDN23 CMTM3 COBLL1 COG8 CSNK2B CYTH1 DDI2 DNAJC11 DNAJC5 ERI1 FDFT1 FGFR1 FRK FURIN GIGYF1 GIMAP6 GLYR1 GOSR2 HAX1 HDAC7 HLA-A HLA-B HOXA3 HOXB4 HYI ID1 IPO9 JAG1 JCAD JMJD1C KIAA0753 LRRC37A2 MAP3K1 MAP4 MAPKAP1 MAPKAPK5 MDM4 MECOM MEF2A MICB MLXIP MPHOSPH9 MRAS MTHFR NADK NMT1 NRIP1 PCDH18 PECAM1 PHIP PLEKHA1 PLEKHM1 PLK2 PLXNB2 PPL PPP1R3B PPP4R3B PPP6C PRELID1 RSF1 S1PR2 SH3TC2 SLC39A13 SLX4IP SMG6 SPATA2L STAG3 SUFU SZT2 TBX2 THAP3 TLN1 TNRC6A TNS1 TRIM27 TRIM65 TSHZ1 UBN1 UFL1 XPO1 YOD1 ZBTB6 ZC3H4 ZFHX4 ZKSCAN4 ZNF652 ZSCAN31
Column: CDT3-10-118-s002.xlsx-Table_S7-Unnamed_8

Genes (24): AMOTL2 ANKRD36C ATXN2 BCAS3 BDNF DNAJC11 EGFL7 HDAC7 IPO9 JAG1 MAP3K1 MPI NCR3LG1 PDCD11 PDE1A RAD51C RTEL1 SIK1 SMARCC1 STAG3 TBL3 UBN1 USP34 ZFHX4
Column: CDT3-10-118-s002.xlsx-Table_S8-Unnamed_8

Genes (106): ACTR1A ANKS3 AP3M1 ARL3 BNIP3 BTN3A2 CATSPER2 CDSN CEP170 CFDP1 CLN8 CRHR1 CSNK2B DEFB136 EAF2 ERI1 FBN2 FBXL19 FLII GAPVD1 GATA4 GIGYF1 GLYR1 GOPC GPN2 H2BC13 HAAO HLA-A HLA-C HLA-DRA HOXA3 HSPB7 HYI JMJD7 KANSL1 KIAA0753 KYAT3 LSP1 MAP3K1 MAP4 MAPKAPK5 MAPT MICB MLF1 MPHOSPH9 MRAS MRPL23 MTHFSD MTRFR MUC22 NCAPH NDUFA2 NMT1 NOTO NPPA NSF NUSAP1 PDCD11 PHIP PKN2 PLA2G4B PLEKHM1 PLXNB2 POLI PPCDC PPL PPP6C PRELID1 PRELID3B PREX1 PRRC2A PSMC3 RAD51C RHOT2 RSF1 SBNO1 SCRN2 SLC22A4 SMARCC1 SMG6 SNF8 SNTB2 SNX31 SPATA2L SPI1 SPPL2C SPTBN5 SUFU SZT2 TAF12 TAF5 TLN1 TNRC6A TPRKB TRIM27 TRIM65 TRPM7 TXNDC17 VARS2 VPS4A XKR6 ZFAND2A ZKSCAN4 ZNF589 ZNF641 ZSCAN9
Column: CDT3-10-118-s002.xlsx-Table_S9-Unnamed_3

Genes (94): AAMDC ADK ALDH2 AQP11 ARL17A ARL3 AZIN1 BAG6 BCAR1 BTN3A2 C1QTNF4 C4A CCHCR1 CDC25A CDK2AP1 CIAO1 CLCNKA CRHR1 CSPG5 CYP21A2 ERI1 FBF1 FBN2 GFM1 GIGYF1 GOPC H4C12 HLA-A HLA-B HLA-C HLA-G IQCB1 IRAK1BP1 KIAA0753 KYAT3 LLGL1 LRRC37A LRRC37A2 MAPT MED8 METTL26 MGRN1 MICA MICB MIEF2 MRAS MTHFSD MTRFR MXD3 NEIL2 NELFCD NME6 NMT1 OXER1 P4HA2 PCDHA4 PDF PHACTR4 PIGV PLA2G4B POLI PPP2R2D PPP6R2 PRADC1 PREX1 PSORS1C1 PSORS1C2 RHBDL1 SCAMP5 SCRN2 SDCCAG8 SETD9 SKIC2 SLC5A11 SLC68A1 SNF8 SNX31 SPAG8 SPATA33 SPPL2A SPTBN5 SRR STX1B TEX14 TPRKB UBN1 VARS2 WNT3 ZFAND2A ZFP57 ZNF165 ZNF589 ZNF641 ZSCAN23
Column: CDT3-10-118-s002.xlsx-Table_S9-Unnamed_4

Genes (29): ARL3 BTN3A2 CCHCR1 CCNT2 CDK2AP1 DDI2 GIGYF1 HAUS8 HLA-A HLA-DQB2 KIAA0753 KYAT3 LACTB MAPK4 MICB MRAS MTHFSD NOTCH4 POLI PREX1 PSORS1C1 SCRN2 SDCCAG8 SPATA2L SRR UBN1 USP36 ZNF589 ZNF641
Column: CDT3-10-118-s002.xlsx-Table_S10-Supplementary_table_S10_Associations_between_gene_expressions_in_different_tissues_and_BP_identified_in_SMR_analysis

Genes (30): ACTN4 ARHGEF40 ATXN2 CASZ1 CBFA2T3 DCDC1 DMWD ERI1 FGGY HERC1 KYAT3 L3MBTL2 LDAH MCCD1 MSH5 MSRA MUC22 MYH10 NDEL1 NOC3L ORC4 PDLIM1 PPIC PRRC2A RFC2 SMG6 SNX24 SRR TBC1D16 ZNF292
Column: CDT3-10-118-s002.xlsx-Table_S11-Unnamed_11

Genes (5): ARHGEF40 ERI1 KYAT3 NOC3L SRR
Column: CDT3-10-118-s002.xlsx-Table_S12-Unnamed_6; CDT3-10-118-s002.xlsx-Table_S12-Unnamed_7

Genes (41): ADAMTS3 AEBP2 ANKRD1 BAHCC1 BDNF CARMIL1 CMTM3 COBLL1 EFCAB13 FRK GATA4 GLS HADH HDAC9 HLA-DRA IL6 IRF1 KCNA3 KLF16 LSP1 LTB4R MAPK4 MICB MLXIP MSH5 MXI1 NUSAP1 PDE3B RERG S1PR2 SLC22A4 SLC9A1 SLMAP SPC24 SPI1 SRM STAG3 TCF21 USP53 VMP1 XRCC3
Column: CDT3-10-118-s002.xlsx-Table_S13-Unnamed_1

Genes (308): ABCA8 ADAMTS2 ADD1 ADIRF AFF3 AGBL4 AKR1C3 AMPH ANK3 ANKRD28 ANTXR1 ANXA1 ANXA5 AOAH APBB1IP APOLD1 ARF3 ARHGEF9 ARID5A ASIC2 BAZ1A C1orf198 C7 CACNA1A CACNA2D3 CALM1 CAMK1D CATSPERT CCDC102B CCDC3 CCDC69 CCN2 CCND3 CCNH CCSER1 CD74 CD9 CDH11 CDH19 CIITA CLEC11A CLIP4 CLSTN2 CNKSR3 CNOT2 CNR1 CNTN5 CNTNAP2 CNTNAP3 COL14A1 COL21A1 CPNE4 CRACD CRIP1 CRLF1 CSMD1 CSMD2 CSPG4 CTNNA2 CTNND2 CTSZ DCC DLGAP1 DMGDH DOCK10 DPP10 DSCAM DUSP1 DUSP6 EGR1 EHBP1 EIF4G2 ELMO1 ELN EML4 ERBIN ERCC1 EVL EYA2 EYS F2R FCHSD2 FGF1 FGF14 FKBP5 FN1 FNIP2 FOS FOSB FOXC1 FOXO1 FRMD3 FRMD4A FRMD4B FRY GALNT15 GALNT18 GBP2 GLRX GPC5 GRIK2 GULP1 H3-3B HEATR3 HHAT HLA-DPB1 HLA-DQA1 HLA-DRA HLA-DRB1 HLA-DRB5 HS3ST2 HSPA12A ICAM1 ID4 IER2 IFITM10 IGF1 IL34 INHBA IPCEF1 IQCJ-SCHIP1 IQCN IRAG2 IRF1 ISM1 ITGB8 ITGBL1 ITIH5 JAML JUN JUNB JUND KCNE1 KCNIP1 KCNIP4 KCNMB4 KCNN3 KLF2 KLF4 KLF6 KLHL5 KSR2 LAIR1 LASP1 LDLRAD3 LGI4 LMNA LMO7 LPCAT3 LRP1B LRRFIP1 LTBP4 MAGT1 MALRD1 MAOA MAP3K5 MAP3K7CL MARCO MCL1 MGAT4C MGLL MGST1 MIDN MLF1 MLXIPL MT2A MX1 MYH10 MYO18B NAA16 NADK NCALD NCKAP5 NDRG1 NFATC2 NFKBIA NFKBIZ NKAIN3 NLGN1 NLRP1 NMD3 NPAS2 NRXN3 NUAK1 P3H2 PCDH7 PCID2 PDE7A PDK4 PDLIM7 PER2 PER3 PHACTR1 PHKA1 PITPNC1 PKD1L1 PLCXD3 PLD5 PLEC PLEKHG2 PLEKHH2 PLEKHO2 PLIN2 PLN PMP22 PNP POSTN POU2F2 POU6F2 PPFIBP2 PRIMA1 PTCH1 PTCH2 PTGER4 PTPRD PTPRT QKI RALGAPA2 RALGDS RARRES1 RASSF3 RBFOX1 REDIC1 RERG RGS10 RGS16 RGS2 RHOBTB3 RNF19B ROBO2 RPS6KA2 RRP12 RUNX1 RXFP1 S100A10 SAMHD1 SCAI SEMA3B SEMA4A SEMA5B SGCD SGCG SH3PXD2B SHC4 SHISA6 SLC11A1 SLC14A1 SLC24A3 SLC39A14 SLC44A5 SLC60A2 SLC6A1 SNCA SNTG1 SOCS3 SPATA13 SPATA6 SPON1 SRGAP3 SRM ST3GAL5 ST3GAL6 ST8SIA1 STARD13 STOX2 SULF1 SYNE1 SYNE2 SYTL2 TACC2 TBC1D16 TBC1D2 TCEAL1 TENM2 TENM4 TENT5A TEX14 TGFB2 TGFBR3 THRB THSD7B TLE2 TMEM163 TP53BP2 TPRG1 TRAF3IP2 TRIM22 TRPM2 TSHR TTC39C TUBA1A TXK UACA UHRF2 UNC5D URB1 USP53 WFDC1 WSB1 ZBTB16 ZBTB46 ZC3H12C ZFP36 ZMYND15 ZNF385D ZNF804A ZNFX1 ZSWIM6
Column: CDT3-10-118-s002.xlsx-Table_S14-Supplementary_Table_S14_Differential_expression_genes_for_aortic_dissection_identified_in_single-cell_study

Paper: PMC11166679
